Paper: PMC2950115
Gene lists read by software from the paper's tables and supplementary files (Rummagene). Names were converted to human gene symbols, whatever the organism studied; row order is not kept.

Column: v1.xml-Table_1-Gene
Genes (10): ADH1C, ADA, MAT2A, DHFR, SHMT1, MTHFD1, AMD1, CBS, MTRR, MTR
